Paper: PMC10845598
Gene lists read by software from the paper's tables and supplementary files (Rummagene). Names were converted to human gene symbols, whatever the organism studied; row order is not kept.

Column: 13046_2024_2952_MOESM1_ESM.pdf-3-Unnamed_0
Genes (27): ABCC3, ABCB5, ABCG5, ABCA12, CHPT1, CXCR5, ETNK2, ABCB8, ABCA3, ABCB11, ABCC2, ABCB9, ABCC4, ETNK1, PISD, ABCC6, ABCG2, ABCG1, PCYT2, ABCD3, ABCC10, ABCA1, ABCC1, ABCD1, ABCC5, ABCB10, ABCA9
